Paper: PMC9703672
Gene lists read by software from the paper's tables and supplementary files (Rummagene). Names were converted to human gene symbols, whatever the organism studied; row order is not kept.

Column: 12964_2022_1002_MOESM5_ESM.xlsx-工作表1-Unnamed_2
Genes (16): CER1 NOG SOSTDC1 FSTL3 FSTL5 FSTL1 SOST GREM2 CHRDL1 FSTL4 GREM1 DAND5 CHRD TWSG1 NBL1 FST

Column: 12964_2022_1002_MOESM4_ESM.xlsx-工作表1-Unnamed_2
Genes (29): INHBE TGFB3 GDF7 BMP10 GDF6 NODAL GDF10 BMP6 INHBA GDF11 BMP15 INHBC MSTN GDF2 GDF3 BMP8B TGFB1 BMP8A BMP2 GDF9 BMP3 BMP7 INHBB GDF5 BMP4 TGFB2 BMP5 AMH GDF1

Column: 12964_2022_1002_MOESM3_ESM.xlsx-工作表1-Unnamed_2
Genes (12): SMAD7 ACVR2A SMAD5 BMPR2 SMAD1 SMAD6 SMAD4 SMAD2 TGFBR2 ACVR2B AMHR2 SMAD3
